Source: Rummagene, which extracts columns of genes from supplementary tables. Genes are given as human symbols even where the study used another organism, and not in the table's order.

Genes (10): BUB1 BUB1B CDC27 COMMD3-BMI1 ESPL1 MAD1L1 MAD2L1 NDC80 NUF2 TP53
Column: 12935_2023_Article_3192.nxml--Node
Caption: correlations with TTK (P < 0.05). In EC, TTK was significantly negatively correlated with 6**2**  Detailed information on the TTK-related genesBUB1BUB1BCDC27COMMD3-BMI1ESPL1MAD1L1MAD2L1NDC80NUF2TP53

Paper: PMC10775523
